Paper: PMC11524980
Gene lists read by software from the paper's tables and supplementary files (Rummagene). Names were converted to human gene symbols, whatever the organism studied; row order is not kept.

Column: mmc1.pdf-14-Ad-nSREBP; mmc1.pdf-18-Ad-nSREBP; mmc3.pdf-315-Ad-nSREBP; mmc3.pdf-319-Ad-nSREBP
Genes (5): SLC1A5 FASN GLS SCD TFRC
